Paper: PMC5962280
Gene lists read by software from the paper's tables and supplementary files (Rummagene). Names were converted to human gene symbols, whatever the organism studied; row order is not kept.

Column: v1.xml-Table_2-Symbol
Genes (68): CDC45, CENPI, CHAF1A, CHAF1B, CHTF18, CLSPN, DCLRE1A, DNMT1, DSCC1, DTL, ESCO2, EXO1, FANCD2, FANCI, GCFC2, GINS3, LIG1, MCM10, MCM2, MCM3, MCM4, MCM5, MCM6, MCM7, MMS22L, MRE11, MSH2, MSH3, MSH6, NBN, PARG, PCLAF, PCNA, POLA2, POLD1, POLD2, POLD3, POLE, POLE2, PRIM1, PRIM2, PUS1, RAD18, RAD50, RAD54L2, RAD9A, RECQL5, RFC1, RFC2, RFC3, RFC4, RFC5, RNASEH2B, RPA1, RPA2, SLF1, SLF2, SMARCAL1, SSRP1, THOC1, TIMELESS, TIPIN, TOPBP1, TOX4, TSEN34, USP1, WDHD1, ZC3H14
